Gene lists read by software from the paper's tables and supplementary files (Rummagene). Names were converted to human gene symbols, whatever the organism studied; row order is not kept.

Genes (6): ACTL7A, ACTL9, CCIN, DPY19L2, PICK1, ZPBP
Column: elife-95054-supp1.docx-0-Gene

Paper: PMC10994659
